Paper: PMC4389520
Gene lists read by software from the paper's tables and supplementary files (Rummagene). Names were converted to human gene symbols, whatever the organism studied; row order is not kept.

Column: rbccv-30-01-0077.nxml--Authors_roles_responsibilities
Caption: MSAAKSKIEHSEBAH
Genes (5): LIPH, DKK1, ADK, MAP3K14, TPO
